Paper: PMC6386764
Source: Rummagene, which extracts columns of genes from supplementary tables. Genes are given as human symbols even where the study used another organism, and not in the table's order.

Column: bsr-39-bsr20181845.nxml--Gene
Caption: 111 edges, and module 4 (score = 10, involving 10 nodes and 45 edges) (**Table 2**)  The 12 genes that could differentiate the survival differences of HCC samplesAGR2CRISP2IL31RAKCNC2LINC01477LOC105372556PLVAPRLN3SOX14TEDDM1VWA5B2ZNF280A
Genes (10): AGR2, CRISP2, IL31RA, KCNC2, PLVAP, RLN3, SOX14, TEDDM1, VWA5B2, ZNF280A
